Paper: PMC9789591 (part 4 of 4)
Gene lists read by software from the paper's tables and supplementary files (Rummagene). Names were converted to human gene symbols, whatever the organism studied; row order is not kept.

Column: 12936_2022_4411_MOESM13_ESM.xlsx-vs_uninfected_only_Annotation-MyList; 12936_2022_4411_MOESM13_ESM.xlsx-vs_uninfected_only_Annotation-Gene_Symbol
Genes (1391): EPM2AIP1, LIMS1, HERC1, MYL7, RIF1, RIOK2, ZNF24, CEP112, EP300, ARHGEF12, TLR1, HECA, ABCA1, KLHL24, HOMER1, PDE8B, PKD2, EPM2A, ANTXR2, TRMT11, S100PBP, OGA, GOPC, TRIM33, NGLY1, ETV3L, ZC3H6, ZNF33A, VEZT, PUS10, FAM114A1, CLHC1, ERCC6L, RAB12, ARSK, NHLRC3, CLK4, MBNL3, UGT1A8, SDCBP, UBE2W, RHOQ, SENP6, ZNF214, NR2C1, UEVLD, KIF20B, OLR1, ZNF778, GNAI3, EFHC1, POU2F1, PRPS2, PRELID3B, LYSMD3, ECM2, IKBIP, ERRFI1, DIS3, ZNF57, OSBPL3, TLR6, ATF1, DSC3, LAMB1, CFAP97, KNL1, UGT1A5, SLC35F5, DCPH1, RBAK, MTCP1, INPP5F, ATM, ZBTB10, DNASE2B, MYH10, GNA13, ZNF680, SKA3, PIGA, CCDC25, SCEL, RIOK1, OSBPL8, TAF1A, SLC2A13, SCAF8, UCHL5, DNM1L, SLC25A51, HOOK3, GBP6, NCOA2, THAP2, PTBP3, ERLEC1, CBX3, LTV1, ZBTB20, SEC62, XPR1, HEATR5B, MAP1B, SPG11, TRPS1, STEAP2, ATP11C, IGFBP5, PLA2G4A, RFX7, MAP2K4, FAM135A, ZNF502, AKAP10, MANEA, PHF20L1, DONSON, STK26, FAM177A1, FER, RTCA, LNPK, PCF11, ATOSA, MYLK, XRN1, ZNF800, BHLHE40, ZC3H15, ETAA1, LPGAT1, PROX1, AP4E1, EDN1, ERGIC2, STIL, DDX52, ATAD2B, LARP1B, IPMK, RAB23, MAK16, FSBP, ZNF223, CALU, CXCL11, ASPM, EIF3A, ATAD2, TCERG1, ZNF30, POT1, WSB1, CNTRL, SMIM15, CLGN, ZFP37, TNKS2, NSRP1, CCT6B, MPEG1, PSIP1, DNA2, SCP2, MCM9, ATP6V1C1, GPBP1, LNX1, RPGR, MIPOL1, ADGRL2, DCLRE1C, BBS12, CNN3, L2HGDH, UGT1A1, KCTD12, NFYB, FPR2, SDAD1, PPP3CA, MCM8, ZNF507, EGFL8, IFT74, MPHOSPH10, ZNF546, GPR155, TMEM87B, NPEPPS, AFDN, ARHGAP15, SYTL5, BRCA1, AKAP11, ANKRD44, PABIR2, ARL5A, ZNF382, SLAMF7, SCLT1, ITPRID2, ZNF41, PPP1R15B, COPS2, ASH1L, NRIP1, PBRM1, ZNF570, CEP70, SYNM, RFC1, SEPSECS, GBP3, TLR4, FAS, DDX46, RBM41, HIBCH, LIN54, ZNF790, UTP14C, NUFIP2, MASTL, PPARGC1A, GPR34, PERP, UBE3A, ATP10D, SPAG1, G2E3, USP38, EEIG2, LCA5, GNPTAB, STRN, CIP2A, POC1B, KIF23, PDCL, MIS18BP1, SRBD1, CCNG1, PTGS2, ZNF704, WAC, SHLD2, TGDS, GTPBP10, ARFGEF1, NUP58, ZNF121, ATF7IP, ZNF182, FOSB, PTX3, RUFY2, SLC35A1, TLK1, FZD4, APPL1, AIM2, ME2, PPP1R9A, ATG2B, YTHDC2, UGGT2, ALG10B, TAF1, DPY19L3, MYO9A, KIF2A, EID3, ARFGEF2, SMARCA5, NAPEPLD, MTREX, HIPK3, KIF21A, SNTB2, NPAT, LRCH2, AFTPH, RAD51AP1, ZNF845, SAMTOR, C5orf34, ATXN3, EMSY, LRRC58, PGM3, POLR3G, GPNMB, ZNF160, NCOA1, TMF1, CDV3, SLTM, IL6ST, ZNF334, FGD4, PANX1, MTMR2, SEPTIN7, CYRIA, LIFR, ZNF45, CSE1L, FMR1, ARAP2, CHD1, DST, UBR1, BTAF1, PYROXD1, CPED1, MIER1, TOPBP1, TMEM26, DEUP1, N4BP2, CREG1, CERT1, CCL4, KRAS, ECHDC1, RASA1, ZBTB35, ZFHX3, PALMD, BAZ1B, TXNDC16, ZFP14, NOP58, IL18R1, FYB1, RGS2, SPTLC1, TNFSF13B, THAP6, HDIP1, ALG6, PAXBP1, PCMTD1, CFAP69, RASSF9, PCNX1, BTBD8, STK17A, CD38, GUF1, ZRANB2, UBE2H, ZNF684, TLL1, TOGARAM1, PDZD2, FAM111A, TRMT13, GJA1, ZNF644, TIGD2, CNOT6L, CENPC, PRRC2C, ALS2, WDR36, GPD2, WNT5A, PEAK1, PRKAA2, SMARCAD1, ZUP1, ZDHHC17, ZMAT3, ANKAR, PLCL2, MKLN1, EIF5A2, NFIB, UAP1, TASP1, DEK, USP48, CPD, GLIS3, ZFR, ABCC9, PDK4, FNBP1L, PPIP5K2, ATXN7, MGAT4A, UGT1A10, RAPH1, USP16, ACTR3, ZNF280D, STARD13, CALML4, DHX36, ZNF605, HAPSTR1, PHOSPHO2-KLHL23, NUCKS1, CNTLN, EXOC6, RC3H2, SPRTN, RBBP6, MATR3, PTBP2, ZMYND11, TCEANC, RLIG1, RNF103, SERTAD2, GFM1, BLM, NLK, MSR1, PLAA, ARID5B, LRP6, DGKH, BAG2, ADGRG2, ZNF569, RTTN, SASS6, CEP85L, MED13L, AGL, SOCS4, SOS2, FASTKD1, STXBP4, ZNF300, CACNB4, FAM221A, MGAT5, THOC2, SKAP2, PIKFYVE, PCM1, NUS1, POLR3F, SLC26A2, DNAJC21, ZNF441, CACNA2D3, FAABTP, TAF1D, BORA, SPP1, LUC7L3, CYP19A1, AFF4, SMCHD1, CTSS, VPS13C, NEK2, SMC5, NKTR, SIX4, NF1, FAM13B, CSF2RB, MNDA, PDCD4, ZNF711, RBM24, CD83, CEP162, CPEB4, ADAMTS3, SNX16, CSNK1G3, SPEN, PPAT, ZNF267, CYRIB, CPLANE1, TENT4B, SUZ12, ASAH1, TATDN1, CCDC82, MAP4K3, THUMPD3, MAN1A2, ZNF613, CXCL10, UBN2, GOLGB1, MZT1, MAPDA, RHOBTB3, CEP350, RIOK3, ZDHHC20, RAB29, ZNF518A, USP45, DICER1, NEK7, EIF4A2, OTUD3, PIAS1, EPC2, CCL3L3, RGS16, CWF19L2, EXOC8, PUM3, CDKL5, ARHGAP18, BTBD7, RAB10, FRA10AC1, DDX60, PSME4, TRAF5, MAPK6, PPIG, ANKRD28, PUM2, TAF5, CENPF, ZNF461, LCORL, KBTBD6, CHD2, YTHDC1, CSNK1G1, ABCE1, SLC4A7, OPHN1, EIF2A, CEP57, SYNE2, OAS2, KPNA3, SMC4, PHF14, SSR1, CXCL6, ZNF571, RP2, FGFR1OP2, EIF5B, NR5A2, ANP32E, KLHL23, CREB5, SENP2, MTERF2, PRPF18, PPP1R2, ZNF501, FOXP2, TMOD3, C5AR1, ZNF100, CDK6, RAD54B, BBX, SH3BGRL, SOCS5, SPIN3, EIF2AK3, PATJ, CHD7, TRAPPC8, CRYBG3, THOC1, ZNF112, CCDC181, LCOR, ZNF420, MDN1, BMI1, DOCK7, MTMR9, PPP2R3A, RAD21, ATP13A4, TIMM21, CEP295, SCML1, TRIP12, SLC9A6, NSUN6, PPP6R3, ZNF367, POLK, ANKRD26, RNF170, NFXL1, TMEM161B, CD274, WDHD1, C2CD3, RASAL2, ZNF770, ZNF260, IRAK3, RSRC2, UBR5, DOP1A, RESF1, KLF8, CD55, ARHGEF28, ATG4A, RPS6KA6, DNAJC3, OGT, TPP2, ANKRD6, ATP2B1, MED13, NR3C1, ANKRD31, ZNF639, PPWD1, RRP15, LIMCH1, AEBP2, CENPQ, CPNE4, UPF2, ZNF268, SOX5, PLEKHA1, WDR43, TOP2B, ELMOD2, PHACTR2, ARL8B, MXRA5, SLC46A2, NEDD4, PNCK, CLEC4A, CREB1, COL5A2, USP14, BCLAF1, UTP20, RNFT1, RLF, ADGRL3, KIAA1586, SOBP, SGCE, NAP1L2, TAX1BP1, SNX2, SOX10, TRPV2, STK3, ATMIN, MLLT3, CYP7B1, ZBTB6, SLC2A2, MYCBP2, ZNF345, CLTC, HAUS3, SLC25A24, AMN1, TTLL5, RIGI, BTC, GEM, RAB21, PAK2, TENT2, CCNT1, RIMOC1, LYPLA1, MOB4, BAZ1A, WDR35, INO80D, FKBP14, CCDC88A, CXCL3, WIPF1, SAV1, ARHGAP21, ABHD5, RASSF8, AMD1, UPF3B, MINDY3, TEAD1, FAM8A1, ELF1, RCN1, SYK, RFK, GXYLT1, U2SURP, DDX18, AK9, FGR, TTC14, PKP4, PRP4K, FBXO11, ESCO1, DOCK10, EIF2S2, ZNF471, CCL20, UGT1A7, KIF1B, CGGBP1, REL, SELENOI, SGO1, GABPA, TTC13, HELZ, QSER1, TLK2, PLXNC1, ZNF311, ZNF92, PJVK, ZCCHC7, SLC25A27, ERCC5, PPP1R12B, RABGGTB, LRP12, TERF1, TET2, WDR3, TBCEL, SLF1, RORA, MACF1, VIRMA, MERTK, IFT54, SLC12A6, USP24, ARHGAP11A, MAML3, STRN3, STAG2, ZFP30, MTF2, ADAT2, CYBB, IARS2, SHPRH, FAM161A, AGPAT5, TAB3, ZNF568, TTC3, ACBD3, TXLNG, MGA, WDR26, CEBPZ, OTULINL, PNPLA8, ASXL2, CEP128, CHD8, NBN, PPP1CB, ZNF354B, EIF5, STEAP4, RELCH, POC1B-GALNT4, DUSP16, EXPH5, CUL5, HLTF, LHFPL2, HIVEP2, CNOT6, TRIM37, SLU7, FBXO48, CDC40, THADA, PGBD3, SPAG9, BDP1, WAPL, RAD18, ARB2A, NAA16, ATAD1, MMP3, ZMYM2, CMAS, ATAD5, ZNF234, ASCC3, CD300LG, SLC25A36, FLRT2, C21orf91, ARL13B, CASP3, PLEKHF2, CCP110, TNRC6B, USP33, FUT8, C8orf48, DDX1, CFAP44, TMEM267, CDH13, DYNLT3, STK17B, ZFAND1, SRGN, MTDH, IL12A, ARHGAP5, NSD3, PRPF38B, ZFYVE16, GLS, ZNF445, ZNF84, GALNT4, FOXP1, PPP4R3A, MRE11, RAD50, DSC2, JMJD1C, CHM, CABP5, PDLIM5, LHFPL6, BRD10, WBP4, BIRC2, BBS7, CKAP5, GFPT1, CEMIP2, RASGRP1, PMAIP1, HMMR, DOCK9, ERP27, HAUS6, CEP170, NAA15, GPBAR1, TRANK1, ARK2N, FAM111B, ANKMY2, CARF, TANK, ASNSD1, MTRF1, NPTN, VGLL3, VRK1, DCT, CHIC1, CFAP43, KPNA5, NEMF, HSPE1-MOB4, SECISBP2L, CLSPN, IFI44, AGO4, RO60, PEG3, BIRC6, WDR48, PTPN12, PRSS23, SUCLG2, PPM1A, WWP1, ATR, BRWD3, UBA6, ZKSCAN8, PWWP2A, NETO2, FIGN, C9orf72, DDIAS, PPP1R14C, EIF2AK2, SRPK2, MRPL19, VPS8, METTL4, ZNF658, PTPN13, GPR180, EML4, NHLRC2, MPHOSPH9, SPRY4, MKI67, STAG1, PALS2, HPS5, CDC73, ZMYM5, ZFP90, IMPACT, ZCCHC14, HIF1A, RNF38, SGTB, RTKN2, CALD1, EVI5, NCAPG2, WDR7, BRD7, CREBRF, KNTC1, MED23, PROM1, KYNU, ARRDC4, FBXL3, TTF2, RBM26, TMEM33, UHMK1, STYX, METTL18, CEP63, DDX21, LRIG2, CDC42EP3, DPH3, TMED2, SFRP1, RDH14, FNIP1, THAP9, NBEAL1, TBC1D31, CXorf58, GGCT, MYBL1, UBE4A, MATCAP2, PDS5A, ST3GAL6, PARP14, CSGALNACT2, TNFSF10, HSPA4L, ECT2, SEPTIN11, SLC12A5, ZNF292, SMAD5, MTUS1, ZNF248, SUPT16H, RPAP2, AHI1, KLHL20, LPAR6, EFCAB7, PHTF2, ANKRD50, RBM25, TJP1, CCNE2, ZMYM6, LRRCC1, ARID4A, RAPGEF6, CLOCK, SOCS6, HECTD1, MSANTD4, RPS6KA3, SLC2A12, ZNF652, ARHGAP29, FIGNL1, NFE2L3, ABHD3, THAP5, SMURF2, GEN1, TGS1, FPGT-TNNI3K, R3HDM1, AGGF1, FERRY3, TAOK1, FAM184A, LXN, TREM1, IREB2, KLB, TRAK2, VCPIP1, RALGPS2, CCDC186, RCBTB1, COL8A1, REEP3, BTBD1, NHSL2, PRMT3, CHORDC1, NIPAL2, SUCO, FOXO1, CORO6, GINM1, GBP1, SCRN3, MYSM1, SLC3A1, CDKL2, TPR, MMGT1, POLR3B, PHC3, EDA2R, EMB, NMT2, STOX1, IFNAR1, AKAP6, PMS1, NT5C3A, UGT1A3, IRAK4, C5orf24, RNMT, PICALM, RGS18, FBXW7, ADGRG6, HNRNPH1, TIGD1, OFD1, ZNF106, UBL3, IDO1, DUOX1, SLC25A46, CPA3, ZNF606, RBMS1, DENND4C, P4HA1, WDFY3, ITGAD, NCEH1, WNK1, TTC19, TLR3, WDR19, UTP3, RAPGEF2, ERO1B, CLPX, ZMYM4, TAF2, ZNF284, TBC1D8B, METAP2, AOAH, PCED1B, MMD, OTUD6B, MLH3, PDCD1LG2, ANKHD1, TMEM184C, PSD3, ST8SIA1, FZD6, HOOK1, DPY19L4, ZBTB38, CEBPG, GGNBP2, TBC1D4, ZNF470, ABCB1, VPS13A, RECK, LYST, TRAPPC13, PAN3, RUBCNL, STK38, ZDHHC21, ZNF595, TM9SF2, ATP7A, CROT, AKAP5, SLC1A3, PIBF1, PYGO1, LYZ, NAE1, RNF13, NCOA6, FRK, AHR, ZFAND4, TMEM65, TNFSF4, LARP4, CHMP5, SRPK1, ZNF582, RCAN1, RBM48, TRMT6, HSDL1, TMED7, DMXL2, INSIG2, NUCB2, ZC3H12C, PRKD3, CCDC112, GKAP1, SEC23IP, PTAR1, ANKHD1-EIF4EBP3, WRN, SCOC, MRFAP1L1, ARL1, ZBED6, CTSK, GALNT7, UGCG, CARNMT1, DNAJA4, POLR1F, EVI2A, ZFP69B, USP9X, PDP1, TPM1, HIVEP1, TMX1, KLHL15, ALG10, EXOC1, SRFBP1, MILR1, SBDS, RIC1, IFT88, UGT1A9, DDX50, MARF1, APAF1, TRIM59, RASA2, ORC3, RWDD4, IPO8, FRS2, ZBTB33, CHURC1, HYCC2, USP46, C1QTNF3, SENP7, CRIM1, TRNT1, MTBP, DUSP19, C10orf88, SESN3, SRSF11, TTF1, TMEM260, ZNF532, YIPF4, MINPP1, LIMA1, NFE2L2, GPATCH2, TRMT10A, TOP1, PDE5A, MIMS1, G3BP2, PTEN, EIF4E, F3, BPGM, SMC2, CENPE, SAMD9, USF3, MFAP3, VNN1, IFI16, ARC, NCK1, NUDT12, TFEC, BICC1, ZNF69, ZNF354C, BLTP1, ZNF277, TYW5, USP53, KBTBD8, RFC4, ZNF638, ZNF222, CENPK, DNAJC27, LPCAT2, NAIP, ZNF347, ASAP2, CCSAP, RBPJ, DENND5B, SPART, UGT1A4, ZNF148, RSF1, DHX29, RPF2, SLC15A3, KCNJ1, DNAJC28, IL18, CAMSAP2, GCC2, KCTD9, FXR1, MRTFB, CTNNAL1, OBI1, CCNL1, FAT1, TAF1B, PUS7L, MON2, AKAP13, NIPBL, STXBP5L, ANKRD42, CHML, FLRT3, DEPDC1, RANBP2, FNDC3A, RNPC3, EEA1, DCLK1, GPR65, HINT3, SPRY3, SVEP1, SPOPL, PHIP, SESTD1, NEDD1, SGO2, C1GALT1, DNAI7, BICRAL, LMO7, RFESD, TSC1, MARCHF5, PDZD8, ONECUT1, LIN7C, WNK3, KLF9, SIRPB2, ZNF136, HBEGF, DCBLD2, CAND1, POGLUT1, RMDN2, GPR183, TRIM2, CPAP, RASSF6, MAP9, HMGN5, ZBED5, SOAT1, NECTIN3, RNF145, BMPER, CASP8AP2, TMED7-TICAM2, CCDC91, HEATR5A, FKTN, DRC9, ZNF354A, RALGAPB, CRYBG1, ZNF337, TDRD6, CD86, ZNF484, FAM117B, RAB11FIP2, KTN1, PARP9, KAT6B, GIN1, FSD1L, NUP153, SMARCA1, IFT81, NABP1, RBM43, THUMPD1, MIB1, SMG1, TIA1, MFN1, LRRK2, RLIM, ELOVL5, RMND1, EPSTI1, USP1, RAD17, SORBS2, UGGT1, JMY, SREK1, NOC3L, COL11A1, IFT80, DMXL1, DYNC2H1, AIDA, MSH2, ODR4, KPNA4, PPP4R2, BLOC1S6, PKDREJ, TDRD3, FAM76B, OTUD4, TMEM68, ATP1B1, MED1, TSPAN13, SETDB2, SLC7A11, VPS37A, USP54, MYO5A, NT5C1B-RDH14, IFRD1, CLCN5, RICTOR

Column: 12936_2022_4411_MOESM13_ESM.xlsx-vs_negative_only_Annotation-MyList; 12936_2022_4411_MOESM13_ESM.xlsx-vs_negative_only_Annotation-Gene_Symbol
Genes (79): SLC7A2, KLHL2, JCAD, RETSAT, SLC40A1, H2BC21, ARRDC3, DEPTOR, PLCE1, SH3D19, ADH1B, PTPRM, TEX2, ST8SIA4, CPEB3, NUGGC, PRSS12, GSTA3, NUMB, MBOAT2, TMEM135, CORIN, MEF2C, ANGPT2, SLC6A1, ADGRF5, CYP7A1, KIAA1217, YPEL2, BDKRB2, SPARCL1, HRH4, ACSL1, FLT1, PLXNA2, EMC1, WWC1, HLF, KITLG, LRRN3, OSBPL6, PELI1, IRS1, ADAMTS16, TRIM6, ELMO1, LIPH, TIGD7, FGB, ADAMTS4, ADAMTSL3, GNG12, ACADSB, SCFD2, TCAIM, ERBB4, SLC71A1, ADH1A, CLDN14, OTUD1, ALDH1L2, GADD45G, GLI1, SLC2A10, IL1R1, MTR, SNTB1, PRKCH, INTS6L, DIPK2A, CXCL12, SEC24B, LGR5, CYP1A1, SACM1L, CD163, SCD, MAPK14, WDFY1
